Paper: PMC10616353 (part 2 of 2)
Source: Rummagene, which extracts columns of genes from supplementary tables. Genes are given as human symbols even where the study used another organism, and not in the table's order.

Column: mmc10.xlsx-TargetSummary-targetGene
Caption: Multimedia component 10
Genes (762): AAR2 ABCB6 ABCE1 ABHD18 ABHD4 ABHD5 ACTN2 ACVR2B ADA ADAM12 ADAM19 ADAM22 ADAMTS10 ADAMTS17 ADAMTS18 ADAMTS19 ADAMTS2 ADAMTS6 ADAMTS7 ADAMTS9 AGO1 AGPAT4 AHR AICDA AIMP2 AK1 AK4 AKAIN1 AKAP13 AKAP19 AKAP5 AKT2 AKT3 AMER1 AMMECR1L AMOT ANKRD13B ANKRD13C ANKRD27 ANTXR2 AP1G1 AP4E1 AP5S1 ARF5 ARHGEF10 ARL4A ARMC8 ARPP19 ARRDC3 ARRDC4 ARSF ARVCF ASAP2 ASXL3 ATAD2B ATP1B4 ATP2B4 ATP6V1A ATRN B3GNT5 BACH2 BAK1 BCCIP BCL11B BCL2L2 BCORL1 BIRC2 BKGD BLMH BMF BRWD3 BTG2 C11orf87 C1QTNF6 C1orf226 C21orf91 C2CD4A C2orf68 C5orf15 C9orf72 CACFD1 CACNA1A CACNA1B CALCR CALM3 CALU CAMK2G CAMK4 CAMSAP2 CARD18 CASP3 CASP7 CAV2 CBX6 CCDC117 CCDC138 CCDC81 CCN4 CCND2 CCNJ CCNL2 CCNT2 CCNYL1 CCSAP CCSER2 CD276 CDC42 CDC42BPA CDC7 CDCA4 CDK6 CELF2 CEMIP CEP68 CEP97 CHFR CHIC2 CHSY1 CILP2 CLCN5 CLDN1 CLEC2L CLK2 CLOCK CMPK1 CNR1 COL11A1 COL15A1 COL19A1 COL1A1 COL1A2 COL21A1 COL22A1 COL25A1 COL27A1 COL2A1 COL3A1 COL4A1 COL4A2 COL4A3 COL4A4 COL4A5 COL4A6 COL5A1 COL5A2 COL5A3 COL6A1 COL6A2 COL6A3 COL7A1 COL8A1 COL9A1 COMMD2 CPEB3 CPS1 CPSF7 CREB5 CRISPLD1 CRYBG1 CSGALNACT2 CSRNP2 CSTB CTDSPL2 CUEDC1 CYCS DAAM1 DAAM2 DAZL DBT DCAF12 DCAF12L1 DCAF7 DCLK3 DCP2 DCUN1D4 DCX DDX3X DDX3Y DDX46 DDX6 DENND1B DENND2C DENND4A DENND6A DGKD DGKH DICER1 DIO2 DIP2C DLG2 DLGAP2 DNAJB11 DNMT3A DNMT3B DOLPP1 DOT1L DPP4 DPYSL2 DPYSL3 DPYSL5 DRD1 DRP2 DTWD2 DTX4 DVL3 DYM DYNLT1 EFNA5 EHD2 EIF3J EIF4E2 ELF2 ELN ELOVL4 EML4 EML5 EML6 EMP1 ENHO ENPP2 ENTPD7 EOMES EPC1 ERC1 ERCC6 ERLIN2 ERP44 ETV4 ETV6 F11R FAM13B FAM167A FAM168B FAM193B FAM241A FAM3C FAXC FBN1 FBXW7 FBXW9 FEM1B FER FERMT2 FGA FGD4 FNDC5 FOS FOXJ2 FOXO3 FRAS1 FRAT2 FREM2 FRMD4A FSTL1 FZD4 FZD5 G6PC1 GAB1 GABRP GALNT2 GARRE1 GAS7 GCSH GEMIN2 GGCT GID8 GIT2 GLIS2 GNA13 GNB4 GNG12 GOLGA7 GPATCH2 GPCPD1 GPR161 GPR37 GPR50 GPX7 GRAMD1B GRAP2 GRIA3 GRIP1 GSTA4 GTF3C4 GXYLT2 HAL HAPLN3 HAPSTR1 HAS3 HBEGF HBP1 HDAC4 HDIP1 HIF3A HMCN1 HMGCR HMGCS1 HMGCS2 HMGN3 HNF4G HNRNPF HOOK3 HORMAD1 HPGD HRK HS3ST3B1 HSPA4L HTR6 ICOS ID1 IFFO1 IFI30 IFNG IGF1 IGSF1 IL1RAP IL36RN INA ING2 ING3 INSIG1 IQCJ-SCHIP1 IREB2 ISG20L2 ISL1 ISLR2 ITGB1 JARID2 JAZF1 JMY JOSD1 KCNA5 KCNIP2 KCNJ6 KCNRG KCTD15 KCTD20 KCTD3 KCTD5 KDM4B KDM5A KDM5B KDM5D KDM6B KIAA1549 KIF24 KIF26A KIF26B KIF5B KLF4 KLHDC3 KLHL28 KLHL8 KMT5C KNOP1 KREMEN2 LAMA2 LAMC1 LAMTOR1 LASP1 LDLRAD3 LEP LIF LIN7A LOX LOXL2 LOXL4 LPL LRATD2 LRCH1 LRP6 LSM11 LYPLA1 LYSMD1 MACROH2A1 MACROH2A2 MAFB MAFG MAP4K4 MAP6 MAPK10 MAPKBP1 MAPRE1 MAPRE2 MARCHF1 MATCAP2 MAU2 MBLAC2 MBTD1 MCL1 MCMBP MED12L MED26 MEGF6 MEST METAP2 MEX3B MFAP2 MFAP3 MGA MIDEAS MINAR1 MLF1 MLIP MLLT11 MLXIP MMP16 MOB1A MORF4L1 MORF4L2 MPZL3 MSANTD3-TMEFF1 MTMR4 MUC22 MXD1 MYBL2 MYCN MYL6 N4BP2 N4BP2L1 NAA40 NANOS1 NAP1L3 NAPB NARF NASP NAT1 NATD1 NAV1 NAV2 NAV3 NCKAP5 NDN NDST1 NEXMIF NFAT5 NFATC3 NFIA NFIX NID1 NID2 NIPSNAP3A NIPSNAP3B NKAPD1 NKIRAS2 NKRF NKTR NLRX1 NOTCH2 NPAS3 NPM3 NREP NRSN1 NSD1 NUDT11 NUP160 OSBP OSBPL11 OSTC OTUD4 OTULIN OXR1 P3H1 PAG1 PAIP2 PALM PAN2 PAPOLG PARG PCDH17 PCDHA1 PCDHA10 PCDHA11 PCDHA12 PCDHA13 PCDHA2 PCDHA3 PCDHA4 PCDHA5 PCDHA6 PCDHA7 PCDHA8 PCDHA9 PCDHAC1 PCDHAC2 PCGF3 PCSK5 PCYT1B PDGFB PDGFC PDGFRB PDHX PDIK1L PEX5 PGAP1 PGAP2 PHC1 PHF14 PHF21A PHLDB3 PI15 PIAS2 PIK3CG PIK3R1 PIK3R3 PINX1 PITPNM2 PLEKHA8 PLEKHF2 PLP1 PLXNA1 PMP22 POGLUT2 POLE3 POLR3E PPIC PPM1D PPM1E PPP1R13B PPP1R15B PPP1R3D PPP4R3B PRDM11 PRKAB2 PRKG1 PRKRA PROSER1 PRPF40A PRR14L PRR3 PRRC2C PSMD7 PTBP3 PTEN PTHLH PTP4A1 PTPRJ PTPRK PURG PXDN PXYLP1 QKI R3HDM4 RAB12 RAB15 RAB30 RAB40C RAB6B RAET1L RALA RAP1A RAP1GDS1 RAPGEFL1 RARB RBAK REDIC1 REL REPS2 RERE REST REV3L RFLNB RFX7 RGS1 RHOBTB1 RIC1 RIC3 RLF RMND5A RNASEL RND3 RNF138 RNF141 RNF19A RNF39 ROBO1 RORA RTL6 SAMD13 SAMD4A SAMTOR SCAMP5 SCHIP1 SCLT1 SCML2 SEC11A SEC23A SEC24D SENP1 SERBP1 SERINC5 SERPINH1 SESTD1 SETDB1 SETDB2 SGCB SGCZ SGK1 SGMS2 SH3BP5L SH3GLB1 SH3PXD2A SH3PXD2B SH3RF3 SHISAL1 SHPRH SHROOM2 SIDT1 SIDT2 SIRT1 SIX5 SLC10A7 SLC16A1 SLC16A14 SLC22A7 SLC29A2 SLC2A14 SLC2A3 SLC30A3 SLC31A1 SLC36A1 SLC44A5 SLC5A8 SLC6A14 SLC7A6 SLC9C1 SMIM17 SMPD3 SMS SMTNL2 SNIP1 SNRK SNX24 SNX8 SOCS7 SOX12 SP1 SPARC SPPL2B SPSB4 SPTAN1 SPTY2D1 SRSF10 SS18L1 SSC4D STK35 STMN2 STMP1 STRN STRN3 STRN4 STX16 STX17 SWAP70 SYPL2 SYT14 TAF11 TAF5 TBC1D7 TCF4 TDG TET1 TET2 TET3 TFAP2C TFEB TFEC TGIF2 THBS2 THRA TIGD5 TIMM8B TLCD3B TLL1 TMEFF1 TMEM151B TMEM169 TMEM178B TMEM183A TMEM236 TMEM33 TMEM59 TMEM65 TMOD3 TMPRSS3 TMTC3 TNFAIP1 TNFAIP3 TNFRSF1A TNFRSF9 TNRC18 TP53INP2 TPK1 TPM1 TRAF3 TRAF4 TRIB2 TRIM63 TRPC6 TSC22D3 TSPAN14 TTC9 TUBB2A TUBD1 UBE2H UBFD1 UBTD2 UBTF ULBP2 URM1 USP34 USP37 USP6NL VAMP7 VASH1 VASH2 VEGFA VHL VPS36 VPS37C WASF1 WBP1L WDFY1 WDR33 WDR41 WWTR1 XKR4 XKR6 XKR7 XPNPEP1 XPO4 YBX3 YPEL2 YTHDF3 ZBTB10 ZBTB20 ZBTB34 ZBTB37 ZBTB41 ZBTB43 ZBTB47 ZBTB5 ZC4H2 ZDHHC21 ZDHHC5 ZFP36L1 ZFP91 ZFX ZHX3 ZKSCAN3 ZKSCAN4 ZMIZ1 ZMYM2 ZNF28 ZNF282 ZNF346 ZNF366 ZNF469 ZNF512B ZNF518B ZNF704 ZSCAN25

Column: mmc10.xlsx-Intersection-Targets
Caption: Multimedia component 10
Genes (278): AAR2 ABCE1 ADAMTS10 ADAMTS17 ADAMTS18 ADAMTS2 ADAMTS7 ADAMTS9 AKT3 AMER1 AMMECR1L AMOT ANKRD13B ARF5 ARRDC3 ASXL3 ATAD2B BACH2 BAK1 BLMH BMF BRWD3 BTG2 C1QTNF6 C5orf15 CACFD1 CAMK2G CAV2 CBX6 CCDC117 CCND2 CCNJ CCNYL1 CCSAP CD276 CDC42 CDCA4 CDK6 CHSY1 CILP2 CLEC2L CMPK1 COL11A1 COL15A1 COL19A1 COL1A1 COL1A2 COL21A1 COL22A1 COL27A1 COL2A1 COL3A1 COL4A1 COL4A2 COL4A4 COL4A5 COL5A1 COL5A2 COL5A3 COL6A2 COL6A3 COL7A1 COL9A1 CPEB3 CPS1 CPSF7 CRISPLD1 CSGALNACT2 DCAF12 DCP2 DCUN1D4 DCX DGKD DGKH DNMT3B DOLPP1 DOT1L DPYSL5 DTWD2 DYNLT1 EFNA5 EIF4E2 ELF2 ELN ELOVL4 EML6 ENHO EOMES EPC1 ERC1 FAM13B FAM167A FBN1 FBXW7 FBXW9 FEM1B FERMT2 FOXJ2 FRAT2 FREM2 FSTL1 GLIS2 GNG12 GPR37 GPX7 GRIP1 HAPLN3 HAPSTR1 HAS3 HBP1 HDAC4 HIF3A HMCN1 HMGCR HNF4G HRK HS3ST3B1 ICOS IFFO1 IFI30 IL1RAP INSIG1 IREB2 ISG20L2 ITGB1 JARID2 JAZF1 KCTD20 KCTD3 KCTD5 KDM5B KIF26A KLF4 KLHL28 LAMA2 LASP1 LIF LOXL2 LPL LSM11 LYSMD1 MAFB MAFG MAPRE2 MARCHF1 MATCAP2 MAU2 MBTD1 MCL1 MED12L MEX3B MFAP3 MLF1 MPZL3 MYBL2 MYCN N4BP2L1 NANOS1 NAPB NASP NAV1 NAV3 NCKAP5 NFIA NID1 NKIRAS2 NKRF NPAS3 NREP NUDT11 OSTC OTUD4 PALM PAN2 PARG PCGF3 PCSK5 PCYT1B PDHX PDIK1L PGAP2 PI15 PIK3R1 PIK3R3 PLEKHF2 PMP22 POGLUT2 PPIC PPM1D PRKAB2 PRR3 PTEN PTP4A1 PXDN RAB30 RAP1GDS1 RAPGEFL1 RARB REL RERE REST REV3L RNF138 RNF19A RNF39 ROBO1 SCAMP5 SCML2 SENP1 SERPINH1 SESTD1 SETDB1 SETDB2 SGK1 SGMS2 SH3BP5L SH3PXD2A SHPRH SIDT2 SIRT1 SLC16A14 SLC30A3 SLC5A8 SLC6A14 SMIM17 SMPD3 SMS SMTNL2 SNIP1 SNX24 SPARC SS18L1 STX16 SYPL2 TAF11 TAF5 TDG TET1 TET2 TET3 TFAP2C TFEB TFEC TIMM8B TLCD3B TLL1 TMEM169 TMEM178B TMEM183A TMEM236 TMOD3 TMTC3 TNFAIP3 TNFRSF1A TPK1 TRAF4 TRIB2 TRIM63 TSPAN14 TUBB2A UBFD1 USP34 VASH1 VEGFA VPS37C WDFY1 XKR6 YBX3 ZBTB10 ZBTB34 ZBTB5 ZFP36L1 ZNF282 ZNF366 ZNF469 ZNF512B ZNF518B ZSCAN25

Column: mmc9.xlsx-mirdbV6-geneSymbol
Caption: Multimedia component 9
Genes (937): A1CF AADACL4 AASS ABCC4 ABI2 ABLIM1 ACER3 ACKR4 ACSL4 ACVR2A ACYP2 ADAMTS18 ADAMTS8 ADARB2 ADGRG2 ADH1A ADH1C ADRA1A ADRB1 AFF4 AFG1L AFG2B AGAP1 AGO1 AKAP7 AKR7A2 ALX4 AMMECR1 ANK1 ANK2 ANKFY1 ANKRD12 ANKRD13C ANKRD34C ANKRD40 ANKRD42 ANKRD52 ANTXR1 ANTXR2 ANXA9 AP3B1 AP3S1 AP5B1 APLN APOBEC4 APOC1 APPBP2 ARFGEF3 ARHGAP11A ARHGAP17 ARHGAP5 ARHGEF26 ARID4B ARL4C ARL5A ARRDC3 ASXL3 ATF1 ATF3 ATF7IP ATOSA ATP1B1 ATP2B1 ATP7B ATXN1 AVIL BACE1 BACH1 BBS9 BBX BCCIP BCL7A BECN1 BEGAIN BEND4 BEND7 BEX5 BICD2 BKGD BLOC1S6 BMP3 BMPR2 BNC2 BPTF BRWD1 BTD BTG2 C10orf88 C11orf71 C1QTNF2 C1orf52 C20orf173 C21orf91 C6orf120 C9 CACNB4 CACNG2 CADM1 CALCR CALCRL CALM2 CAMK2A CAMK2D CAMK4 CAPN2 CAPZA1 CASP1 CASP14 CATSPERB CBFA2T3 CBLL1 CCDC107 CCDC117 CCDC141 CCDC142 CCDC152 CCDC186 CCDC88A CCNA2 CCNC CCNE2 CCNG2 CCPG1 CD164 CD1E CD2AP CD4 CDC27 CDC42EP3 CDC5L CDH6 CDK6 CDKN2AIP CDYL2 CEP43 CERKL CFAP92 CFTR CHCHD1 CHCHD7 CHIC1 CHL1 CHMP4B CHN2 CHST11 CHTF8 CHUK CISD1 CIZ1 CLHC1 CLIC4 CLIC5 CLIP3 CLMN CLOCK CLVS1 CMTM6 CNOT7 CNTN3 CNTN6 COA8 COG5 COL21A1 COL8A1 COLEC12 CPEB2 CREB5 CRPPA CRTC1 CSNK1G1 CST9L CSTB CT47A1 CT47A10 CT47A11 CT47A12 CT47A2 CT47A3 CT47A4 CT47A5 CT47A6 CT47A7 CT47A8 CT47A9 CT47B1 CTDP1 CTDSPL CTTNBP2NL CUEDC1 CUL2 CUL4A CUX1 CXCR3 CXorf66 CYP4F11 CYSTM1 CYTH2 DARS1 DCC DCLK1 DCP2 DCUN1D5 DCX DDX4 DGAT1 DHH DHX33 DIPK1B DKK3 DLEU7 DLG1 DLST DMAC1 DMAC2L DMC1 DNAJB14 DNAJB4 DNAJC12 DNAJC24 DNAJC27 DNAJC30 DNPH1 DOCK3 DPT DTD1 DTL DYNC1I1 DYNLL1 DYRK1A EBF1 EDNRB EEF1AKMT2 EFCAB6 EFNA5 EGFR EGLN3 EHHADH EID1 EIF4B EIF5 ELAVL3 ELF5 ELMOD2 ELOA ELOVL4 EME1 EMP2 EN2 ENOSF1 ENSA ENY2 EPC2 EPCAM ERBB4 ERC1 ERCC4 ERCC6L2 ERCC8 ESRRB ETV1 ETV3 EVA1A F3 FADS1 FAM120B FAM131B FAM227A FAM240A FAM53C FAM78B FAR2 FAT3 FAXC FBLN1 FBN2 FBXO27 FBXO28 FBXO34 FBXO45 FBXW10B FBXW11 FBXW7 FBXW8 FCHO2 FCRL5 FEZF2 FGF12 FGF5 FHL5 FIGN FLVCR2 FMN1 FMNL3 FNDC3A FOXA2 FOXC1 FPGT FRA10AC1 FREM1 FRMD7 FSCN3 FSD2 FUT9 FXR2 FYB1 FYRD1 FZD3 GAB1 GABRR1 GALNT10 GALNT13 GALNT15 GANC GARIN6 GARRE1 GAS1 GAS2L3 GFRA1 GIPC2 GJC3 GK5 GLCE GLIPR1 GLIS3 GMCL1 GOLGA1 GON7 GORAB GPATCH11 GPR15 GPR161 GPR171 GPR176 GPR183 GPR34 GPR82 GRAMD2A GREM2 GRHL1 GRHL2 GRIA4 GRIP1 GRM5 GSTCD GTF2H3 GTF2I GYS2 HACD2 HACD4 HAPLN1 HAS2 HDAC9 HECTD2 HELZ HGF HHEX HIGD2A HLTF HNRNPDL HNRNPF HNRNPR HNRNPU HOXC8 HS3ST1 HSPA5 HTR1A HTR5A HTRA3 HYCC2 HYDIN IDE IFIT1 IFRD1 IGF1 IGF2 IGFBP3 IGFL3 IGSF11 IL17A IL5RA INHBC INKA2 INVS IRAK2 IRAK3 IRF1 ITGA1 ITGA4 ITGAV ITPA ITPR2 JAKMIP3 JARID2 KANK4 KAT2B KBTBD11 KCMF1 KCNAB1 KCNK2 KCNMA1 KCTD16 KCTD4 KDM5A KHDRBS1 KIAA1210 KIAA1958 KIF13A KIF13B KIF18A KIF19 KIF1C KIF5B KLC1 KLF9 KLHL12 KLHL5 KLHL6 KLK7 KMT2D KPNA1 KPNA6 KPNB1 KREMEN1 KSR2 L2HGDH LAMA3 LCE1E LDAF1 LDHA LGR4 LIX1 LMAN1 LNPK LPP LRFN1 LRRC28 LRRC8C LRRTM2 LRRTM3 LTAP1 LY75 MACROH2A1 MAF MAGEB1 MAGOH MALT1 MAP2K7 MAP3K1 MAP3K2 MAP3K20 MAP3K7 MAPK6 MARCHF3 MARCHF6 MARVELD3 MAZ MBNL2 MCCC2 MCM9 MCTS1 MDM4 MED23 MEGF10 MEOX1 MGME1 MIA3 MLLT3 MMD2 MMP16 MMUT MND1 MOB1A MOB3B MRGBP MRI1 MS4A10 MS4A3 MSI2 MSR1 MSTN MT1G MT1H MTHFSD MTMR4 MUC13 MUC21 MVB12B MYL2 MYOCD MYSM1 NAALADL2 NALF1 NANOS1 NAPEPLD NAV1 NCOA2 NCOA7 NCR3LG1 NDUFA5 NDUFV3 NEK11 NFE2L3 NFYA NHLH2 NHSL3 NIPAL3 NIPSNAP2 NIPSNAP3B NKD1 NKRF NLGN3 NLK NLRC3 NLRP3 NMU NOTCH1 NR1D1 NR4A2 NR6A1 NRAS NRP2 NRXN1 NUAK1 NUP62 NXPE3 ODR4 OGN ONECUT2 OPRM1 OR9Q1 ORC5 OSBPL6 OSTC OTOGL OTUD4 OXNAD1 OXR1 P2RY1 PACSIN1 PAGE4 PAK2 PALM2AKAP2 PAM PANK1 PAPOLA PAPOLG PARP8 PARPBP PARVA PCDH7 PCMTD2 PDE12 PDE3B PDE8B PDGFD PDS5A PDZD2 PEAK1 PERP PGM3 PGM5 PHF12 PHF19 PHF6 PHLDA1 PHYHIPL PI15 PICALM PIK3AP1 PIK3C2A PIP5K1B PITPNA PKD1L1 PKN2 PLAG1 PLCB1 PLCH1 PLCXD3 PLEKHA1 PLEKHA7 PLEKHH1 PLPP6 PNMA2 PNN POM121 POM121C PON2 POP7 POU2F1 POU2F2 POU3F2 PPM1L PPP1R12B PPP1R9B PPP2R2C PPP4R3A PPTC7 PRDX6 PREX2 PRH2 PRKAA2 PRKACB PRLR PROCR PRPS1 PRPS2 PRR27 PRRG1 PRTFDC1 PRUNE2 PSIP1 PSMA2 PSMA5 PSMC2 PTER PTGER3 PTGER4 PTGFRN PTK2 PTPN14 PTPRA PUM1 PURB PUS7L PXMP4 RAB18 RAB27B RAB2A RAB9B RALB RALGDS RANBP1 RANBP9 RAP2C RAPH1 RASAL2 RASGRF2 RBBP4 RBBP9 RBMXL1 REST RETREG1 RGS5 RICTOR RIMBP2 RIMOC1 RIMS2 RIPK2 RMI1 RNF125 RNF141 RNF144A RNF168 RNF19A RNF19B RNF207 RNF4 RNGTT ROBO1 RORA RPL34 RPL36A RRN3 RSBN1L RTKN2 RTTN SAXO6 SCAI SCLT1 SCP2 SDC2 SDHA SDHC SDK1 SEC22C SEC23IP SEC62 SELENOI SEMA6A SENP1 SEPHS1 SERPINB1 SERPIND1 SFT2D3 SFTPB SFXN1 SGCD SGCZ SGIP1 SGO1 SH2D1A SH3BP5 SH3TC2 SHANK1 SHE SHISA9 SIAH3 SKA2 SKIC3 SLAIN1 SLAMF6 SLC10A3 SLC11A2 SLC12A7 SLC13A1 SLC16A7 SLC1A2 SLC22A23 SLC25A13 SLC25A32 SLC25A4 SLC2A12 SLC2A13 SLC35B4 SLC35E3 SLC36A4 SLC38A10 SLC4A7 SLC4A8 SLC7A14 SLITRK4 SLTM SMAD3 SMAD4 SMC4 SMIM21 SMOC1 SMTNL1 SMURF2 SNAPC5 SNRK SNRNP48 SNX9 SOCS4 SOD2 SOFU1 SORCS1 SORL1 SOWAHB SP1 SP2 SPAG8 SPARCL1 SPATA9 SPIN4 SPON1 SPPL3 SPTA1 SPTBN1 SPTY2D1 SRGAP1 SRGAP2 SRP68 SRSF11 SRSF3 ST8SIA4 STAG2 STAM2 STC1 STK17A STK3 STX17 STXBP5 STXBP5L SUMO2 SYN2 SYNJ2 SYNPO2 SYT14 SYT4 SYTL5 TAB3 TACR1 TAFA5 TAL2 TAOK1 TBC1D22A TBC1D23 TBC1D30 TBL2 TC2N TCHP TCN1 TEAD3 TEDDM1 TEF TENT5A TET2 TGFB2 THRSP THSD7A TIAM2 TJP1 TLL1 TLL2 TMCC1 TMEM106B TMEM117 TMEM132B TMEM132D TMEM135 TMEM161B TMEM178B TMEM184A TMEM221 TMEM225 TMEM242 TMEM248 TMEM255A TMEM268 TMEM33 TMEM39B TMEM69 TMTC1 TMX4 TNFRSF11A TNFRSF8 TNIK TNIP1 TPH2 TPM4 TRDMT1 TRDN TRHDE TRIM26 TRIM33 TRIM58 TRIM8 TRIM9 TRIML2 TRIP12 TRMT9B TSBP1 TSC22D1 TSHZ1 TSPAN31 TSPO2 TSPYL4 TSPYL5 TSTD2 TTBK2 TTC28 TTC29 TUBA4A TUBGCP3 TXNDC17 UBA5 UBE2G1 UBE2K UBXN10 UEVLD UGT3A2 UHRF2 UNC5B UNC79 UNC80 UQCRC1 USO1 USP13 USP15 USP25 USP38 USP43 USP49 UTY VCF2 VEGFD VIRMA VPS36 VPS45 VPS50 VPS54 VSNL1 WBP1L WBP2 WDR47 WDR64 WDR72 WDR77 WIPF1 WNK2 XDH XIRP2 YTHDC1 ZBTB24 ZBTB35 ZBTB41 ZBTB6 ZC3H10 ZC3H15 ZDHHC21 ZDHHC5 ZFHX3 ZFP36L1 ZFP36L2 ZFP69B ZGRF1 ZKSCAN1 ZNF117 ZNF124 ZNF143 ZNF155 ZNF230 ZNF24 ZNF254 ZNF257 ZNF267 ZNF292 ZNF320 ZNF430 ZNF432 ZNF483 ZNF502 ZNF559-ZNF177 ZNF569 ZNF570 ZNF583 ZNF594 ZNF596 ZNF606 ZNF615 ZNF652 ZNF697 ZNF704 ZNF711 ZNF714 ZNF737 ZNF74 ZNF747 ZNF764 ZNF773 ZNF80 ZNF853 ZNF865 ZNF879 ZNF91 ZRANB2

Column: mmc9.xlsx-mirdbV6filtered-targetGene
Caption: Multimedia component 9
Genes (451): AADACL4 AASS ABCC4 ACER3 ACKR4 ACSL4 ACVR2A ACYP2 ADAMTS18 ADAMTS8 ADARB2 ADH1A ADH1C AGAP1 AKAP7 AMMECR1 ANK2 ANKRD13C ANKRD42 ANTXR1 ANTXR2 AP3S1 AP5B1 APOBEC4 APPBP2 ARHGAP17 ARHGEF26 ARID4B ARL4C ASXL3 ATF1 ATF7IP ATP7B BACE1 BBS9 BBX BCCIP BCL7A BECN1 BEGAIN BEND4 BEND7 BKGD BPTF BRWD1 BTG2 C10orf88 C1orf52 C20orf173 C6orf120 CACNB4 CALCR CAMK2D CAMK4 CAPN2 CBFA2T3 CBLL1 CCDC117 CCDC142 CCDC152 CCNA2 CCNG2 CD164 CD1E CDH6 CDYL2 CERKL CFAP92 CFTR CHIC1 CHN2 CHUK CISD1 CLIC4 CLOCK CNOT7 CNTN6 COA8 COG5 COL8A1 COLEC12 CPEB2 CREB5 CRPPA CRTC1 CSTB CTDSPL CUL2 CUL4A CXorf66 CYTH2 DCX DGAT1 DLG1 DMC1 DPT DTD1 DYNC1I1 DYRK1A EBF1 EFNA5 EGFR EHHADH EID1 EIF5 EME1 EMP2 EPC2 EPCAM ERBB4 ERCC8 ETV3 FADS1 FAM131B FAM53C FAM78B FAR2 FAT3 FAXC FBN2 FBXW11 FBXW7 FCHO2 FGF5 FHL5 FIGN FNDC3A FOXA2 FOXC1 FPGT FRMD7 FSD2 FXR2 FYB1 GALNT13 GALNT15 GANC GARIN6 GARRE1 GAS2L3 GFRA1 GIPC2 GJC3 GMCL1 GOLGA1 GPATCH11 GPR161 GPR176 GPR34 GPR82 GREM2 GRHL2 GRIA4 GSTCD GTF2I GYS2 HACD2 HAPLN1 HHEX HIGD2A HLTF HS3ST1 HSPA5 HTRA3 HYDIN IDE IGF1 IGF2 IGFBP3 IL5RA INHBC INKA2 INVS ITGA4 ITGAV ITPR2 JARID2 KANK4 KBTBD11 KCNAB1 KCNK2 KCTD4 KDM5A KIF13B KIF19 KLC1 KLF9 KLHL12 KLHL5 KLHL6 KLK7 KMT2D KPNA1 LAMA3 LDAF1 LDHA LGR4 LIX1 LRRC8C LRRTM2 LRRTM3 LTAP1 LY75 MAF MAGEB1 MAGOH MALT1 MAP3K2 MAP3K20 MAP3K7 MAPK6 MARVELD3 MAZ MBNL2 MCCC2 MCM9 MED23 MGME1 MLLT3 MMP16 MMUT MND1 MOB1A MOB3B MRI1 MS4A3 MSI2 MSR1 MSTN MUC21 MVB12B NAALADL2 NDUFA5 NDUFV3 NEK11 NHLH2 NIPAL3 NIPSNAP3B NLGN3 NLRP3 NMU NRXN1 NXPE3 ODR4 OGN ONECUT2 ORC5 OSBPL6 OSTC OTOGL OTUD4 P2RY1 PAK2 PALM2AKAP2 PANK1 PAPOLG PARPBP PARVA PCDH7 PDE8B PDS5A PGM5 PHF19 PHF6 PHLDA1 PHYHIPL PI15 PICALM PIK3C2A PIP5K1B PLCB1 PLCH1 PLEKHA7 PLEKHH1 PNN POU2F2 POU3F2 PPP2R2C PPP4R3A PREX2 PRKAA2 PRKACB PRLR PRPS1 PRPS2 PRRG1 PRUNE2 PSMC2 PTER PTGER4 PTK2 PUS7L RAB18 RAB2A RALGDS RANBP1 RANBP9 RAP2C RASAL2 RASGRF2 REST RGS5 RICTOR RIMBP2 RIMOC1 RIPK2 RMI1 RNF144A RNF19A RNF207 RNGTT RORA RPL34 RPL36A RRN3 RSBN1L RTKN2 SCAI SCP2 SDHC SEC22C SEC23IP SEMA6A SEPHS1 SFT2D3 SFTPB SFXN1 SGCZ SGIP1 SGO1 SH2D1A SHANK1 SHISA9 SKIC3 SLAIN1 SLC10A3 SLC11A2 SLC13A1 SLC16A7 SLC25A13 SLC25A32 SLC2A12 SLC2A13 SLC4A7 SLC7A14 SLITRK4 SLTM SMC4 SMIM21 SMTNL1 SNAPC5 SNRK SNRNP48 SNX9 SOCS4 SOFU1 SORCS1 SORL1 SP1 SPARCL1 SPATA9 SPON1 SPPL3 SPTA1 SRGAP1 SRGAP2 SRP68 STAG2 STK17A STK3 STXBP5 SUMO2 SYN2 SYNPO2 SYT4 SYTL5 TAFA5 TBC1D23 TBL2 TCN1 TEAD3 TEDDM1 TGFB2 THRSP THSD7A TIAM2 TMEM135 TMEM161B TMEM184A TMEM242 TMEM248 TMEM255A TMEM39B TMEM69 TMTC1 TNFRSF11A TNFRSF8 TNIK TNIP1 TPH2 TRDMT1 TRHDE TRIM33 TRIM58 TRIM9 TSPO2 TTBK2 TUBGCP3 UBA5 UBE2G1 UGT3A2 UHRF2 UNC79 UQCRC1 USO1 USP13 USP15 USP38 USP43 USP49 VEGFD VIRMA VPS45 WBP1L WDR77 WNK2 XDH ZBTB24 ZBTB6 ZC3H15 ZDHHC21 ZDHHC5 ZFHX3 ZFP36L2 ZFP69B ZNF124 ZNF155 ZNF254 ZNF267 ZNF292 ZNF320 ZNF430 ZNF483 ZNF502 ZNF569 ZNF615 ZNF704 ZNF737 ZNF764 ZNF91 ZRANB2

Column: mmc9.xlsx-TaregetScan7_1filtered-targetGene
Caption: Multimedia component 9
Genes (186): AADACL4 ACKR4 ACOT6 ADH1A ADPRM AKAP7 APOC1 ARHGAP17 ARHGAP42 ARL4C ATF1 ATP5F1E BECN1 BEND7 BEX5 C20orf173 C9 CADM2 CALCR CALM2 CAMK4 CATSPERB CBFA2T3 CBLL1 CBY3 CCDC142 CCNG2 CDKL3 CHCHD1 CIZ1 CLDN14 CLVS1 CNOT7 CNTN6 COG5 COL8A1 CST9L CSTB CT47A1 CT47A10 CT47A11 CT47A12 CT47A2 CT47A3 CT47A4 CT47A5 CT47A6 CT47A7 CT47A8 CT47A9 CT47B1 CT83 CXorf66 CYSTM1 DCAF8L1 DCUN1D5 DENND1B DLEC1 DNPH1 DPT DTL EFNA5 EHHADH EID1 EMP2 EN2 ENY2 EPCAM ERCC8 EVA1A FAM162A FAM53C FHL5 FKTN FOXC1 FRA10AC1 FXR2 GABRG1 GARIN6 GJC3 GNAZ GORAB GPATCH1 GPATCH11 GPR34 GRIN2B GYS2 H2BC18 H3C7 HIGD2A IGSF6 IRGC ITGAV KANK4 KCNJ6 KLC1 KLHL12 KLK7 KRT26 KRTAP19-1 LAYN LCE1E LDAF1 LDHA LIX1 LPP LRMDA MAF MAGEB1 MAGOH MAP3K13 MAP3K20 MARVELD3 MMUT MRI1 MS4A3 MSR1 MT1G MT1H NAPSA NDUFV3 NMU OGN OLFML3 ONECUT2 OR9Q1 OSTC OTUD4 PADI4 PAK3 PEAK1 PHGDH PNLIPRP1 POP7 PROCR PRPS1 PRRG1 PSMA2 PTPRA RAB18 RAP2C RGS7BP RNASE11 RNASE4 ROPN1 ROPN1B RPL34 RPL38 RTKN2 SCP2 SEPHS1 SH2D1A SLAMF6 SLC10A3 SLC22A25 SLC35E3 SMIM10 SMIM43 SOFU1 SPARCL1 ST8SIA4 STK17A TAL2 TCN1 THRSP TIGAR TMEM39B TMEM69 TNFRSF8 TRDMT1 TSLP TSPO2 UBE2G1 VEGFD VIRMA VPS45 WBP2 WDR77 ZNF124 ZNF254 ZNF256 ZNF267 ZNF569 ZNF615 ZNF7 ZRANB2

Column: mmc9.xlsx-TargetSummary-targetGene
Caption: Multimedia component 9
Genes (544): AADACL4 AASS ABCC4 ACER3 ACKR4 ACOT6 ACSL4 ACVR2A ACYP2 ADAMTS18 ADAMTS8 ADARB2 ADH1A ADH1C ADPRM AGAP1 AKAP7 AMMECR1 ANK2 ANKRD13C ANKRD42 ANTXR1 ANTXR2 AP3S1 AP5B1 APOBEC4 APOC1 APPBP2 ARHGAP17 ARHGAP42 ARHGEF26 ARID4B ARL4C ASXL3 ATF1 ATF7IP ATP5F1E ATP7B BACE1 BBS9 BBX BCCIP BCL7A BECN1 BEGAIN BEND4 BEND7 BEX5 BKGD BPTF BRWD1 BTG2 C10orf88 C1orf52 C20orf173 C6orf120 C9 CACNB4 CADM2 CALCR CALM2 CAMK2D CAMK4 CAPN2 CATSPERB CBFA2T3 CBLL1 CBY3 CCDC117 CCDC142 CCDC152 CCNA2 CCNG2 CD164 CD1E CDH6 CDKL3 CDYL2 CERKL CFAP92 CFTR CHCHD1 CHIC1 CHN2 CHUK CISD1 CIZ1 CLDN14 CLIC4 CLOCK CLVS1 CNOT7 CNTN6 COA8 COG5 COL8A1 COLEC12 CPEB2 CREB5 CRPPA CRTC1 CST9L CSTB CT47A1 CT47A10 CT47A11 CT47A12 CT47A2 CT47A3 CT47A4 CT47A5 CT47A6 CT47A7 CT47A8 CT47A9 CT47B1 CT83 CTDSPL CUL2 CUL4A CXorf66 CYSTM1 CYTH2 DCAF8L1 DCUN1D5 DCX DENND1B DGAT1 DLEC1 DLG1 DMC1 DNPH1 DPT DTD1 DTL DYNC1I1 DYRK1A EBF1 EFNA5 EGFR EHHADH EID1 EIF5 EME1 EMP2 EN2 ENY2 EPC2 EPCAM ERBB4 ERCC8 ETV3 EVA1A FADS1 FAM131B FAM162A FAM53C FAM78B FAR2 FAT3 FAXC FBN2 FBXW11 FBXW7 FCHO2 FGF5 FHL5 FIGN FKTN FNDC3A FOXA2 FOXC1 FPGT FRA10AC1 FRMD7 FSD2 FXR2 FYB1 GABRG1 GALNT13 GALNT15 GANC GARIN6 GARRE1 GAS2L3 GFRA1 GIPC2 GJC3 GMCL1 GNAZ GOLGA1 GORAB GPATCH1 GPATCH11 GPR161 GPR176 GPR34 GPR82 GREM2 GRHL2 GRIA4 GRIN2B GSTCD GTF2I GYS2 H2BC18 H3C7 HACD2 HAPLN1 HHEX HIGD2A HLTF HS3ST1 HSPA5 HTRA3 HYDIN IDE IGF1 IGF2 IGFBP3 IGSF6 IL5RA INHBC INKA2 INVS IRGC ITGA4 ITGAV ITPR2 JARID2 KANK4 KBTBD11 KCNAB1 KCNJ6 KCNK2 KCTD4 KDM5A KIF13B KIF19 KLC1 KLF9 KLHL12 KLHL5 KLHL6 KLK7 KMT2D KPNA1 KRT26 KRTAP19-1 LAMA3 LAYN LCE1E LDAF1 LDHA LGR4 LIX1 LPP LRMDA LRRC8C LRRTM2 LRRTM3 LTAP1 LY75 MAF MAGEB1 MAGOH MALT1 MAP3K13 MAP3K2 MAP3K20 MAP3K7 MAPK6 MARVELD3 MAZ MBNL2 MCCC2 MCM9 MED23 MGME1 MLLT3 MMP16 MMUT MND1 MOB1A MOB3B MRI1 MS4A3 MSI2 MSR1 MSTN MT1G MT1H MUC21 MVB12B NAALADL2 NAPSA NDUFA5 NDUFV3 NEK11 NHLH2 NIPAL3 NIPSNAP3B NLGN3 NLRP3 NMU NRXN1 NXPE3 ODR4 OGN OLFML3 ONECUT2 OR9Q1 ORC5 OSBPL6 OSTC OTOGL OTUD4 P2RY1 PADI4 PAK2 PAK3 PALM2AKAP2 PANK1 PAPOLG PARPBP PARVA PCDH7 PDE8B PDS5A PEAK1 PGM5 PHF19 PHF6 PHGDH PHLDA1 PHYHIPL PI15 PICALM PIK3C2A PIP5K1B PLCB1 PLCH1 PLEKHA7 PLEKHH1 PNLIPRP1 PNN POP7 POU2F2 POU3F2 PPP2R2C PPP4R3A PREX2 PRKAA2 PRKACB PRLR PROCR PRPS1 PRPS2 PRRG1 PRUNE2 PSMA2 PSMC2 PTER PTGER4 PTK2 PTPRA PUS7L RAB18 RAB2A RALGDS RANBP1 RANBP9 RAP2C RASAL2 RASGRF2 REST RGS5 RGS7BP RICTOR RIMBP2 RIMOC1 RIPK2 RMI1 RNASE11 RNASE4 RNF144A RNF19A RNF207 RNGTT ROPN1 ROPN1B RORA RPL34 RPL36A RPL38 RRN3 RSBN1L RTKN2 SCAI SCP2 SDHC SEC22C SEC23IP SEMA6A SEPHS1 SFT2D3 SFTPB SFXN1 SGCZ SGIP1 SGO1 SH2D1A SHANK1 SHISA9 SKIC3 SLAIN1 SLAMF6 SLC10A3 SLC11A2 SLC13A1 SLC16A7 SLC22A25 SLC25A13 SLC25A32 SLC2A12 SLC2A13 SLC35E3 SLC4A7 SLC7A14 SLITRK4 SLTM SMC4 SMIM10 SMIM21 SMIM43 SMTNL1 SNAPC5 SNRK SNRNP48 SNX9 SOCS4 SOFU1 SORCS1 SORL1 SP1 SPARCL1 SPATA9 SPON1 SPPL3 SPTA1 SRGAP1 SRGAP2 SRP68 ST8SIA4 STAG2 STK17A STK3 STXBP5 SUMO2 SYN2 SYNPO2 SYT4 SYTL5 TAFA5 TAL2 TBC1D23 TBL2 TCN1 TEAD3 TEDDM1 TGFB2 THRSP THSD7A TIAM2 TIGAR TMEM135 TMEM161B TMEM184A TMEM242 TMEM248 TMEM255A TMEM39B TMEM69 TMTC1 TNFRSF11A TNFRSF8 TNIK TNIP1 TPH2 TRDMT1 TRHDE TRIM33 TRIM58 TRIM9 TSLP TSPO2 TTBK2 TUBGCP3 UBA5 UBE2G1 UGT3A2 UHRF2 UNC79 UQCRC1 USO1 USP13 USP15 USP38 USP43 USP49 VEGFD VIRMA VPS45 WBP1L WBP2 WDR77 WNK2 XDH ZBTB24 ZBTB6 ZC3H15 ZDHHC21 ZDHHC5 ZFHX3 ZFP36L2 ZFP69B ZNF124 ZNF155 ZNF254 ZNF256 ZNF267 ZNF292 ZNF320 ZNF430 ZNF483 ZNF502 ZNF569 ZNF615 ZNF7 ZNF704 ZNF737 ZNF764 ZNF91 ZRANB2

Column: mmc9.xlsx-Intersection-Targets
Caption: Multimedia component 9
Genes (88): AADACL4 ACKR4 ADH1A AKAP7 ARHGAP17 ARL4C ATF1 BECN1 BEND7 C20orf173 CALCR CAMK4 CBFA2T3 CBLL1 CCDC142 CCNG2 CNOT7 CNTN6 COG5 COL8A1 CSTB CXorf66 DPT EFNA5 EHHADH EID1 EMP2 EPCAM ERCC8 FAM53C FHL5 FOXC1 FXR2 GARIN6 GJC3 GPATCH11 GPR34 GYS2 HIGD2A ITGAV KANK4 KLC1 KLHL12 KLK7 LDAF1 LDHA LIX1 MAF MAGEB1 MAGOH MARVELD3 MRI1 MS4A3 MSR1 NDUFV3 NMU OGN ONECUT2 OSTC OTUD4 PRPS1 PRRG1 RAB18 RAP2C RPL34 RTKN2 SCP2 SEPHS1 SH2D1A SLC10A3 SPARCL1 STK17A TCN1 THRSP TMEM39B TMEM69 TNFRSF8 TRDMT1 TSPO2 UBE2G1 VPS45 WDR77 ZNF124 ZNF254 ZNF267 ZNF569 ZNF615 ZRANB2
